Paper: PMC8567305
Gene lists read by software from the paper's tables and supplementary files (Rummagene). Names were converted to human gene symbols, whatever the organism studied; row order is not kept.

Column: Table_2.xlsx-tableS1-id
Caption: Click here for additional data file
Genes (5): C3 C2 C5 C4A C6
